Paper: PMC11956947 (part 3 of 5)
Source: Rummagene, which extracts columns of genes from supplementary tables. Genes are given as human symbols even where the study used another organism, and not in the table's order.

Column: media-4.xlsx-C_GSEA_gene_sets-HALLMARK_MTORC1_SIGNALING
Genes (200): EEF1E1 DAPP1 EGLN3 TOMM40 SRD5A1 GPI CANX SLC1A4 PDAP1 HMGCS1 DHFR CDKN1A GSK3B IDI1 TXNRD1 GTF2H1 CYP51A1 HSP90B1 NFKBIB SSR1 CACYBP PSMD12 ATP6V1D SC5D UFM1 RPN1 ABCF2 SORD EIF2S2 CCNF TRIB3 LGMN NUFIP1 ACACA VLDLR CALR SLC2A3 PNP WARS1 RPA1 ACSL3 ARPC5L MTHFD2 BCAT1 CTH FGL2 RAB1A PGK1 NMT1 GOT1 TUBG1 TUBA4A NFIL3 M6PR PGM1 EPRS1 IFRD1 FDXR PITPNB TCEA1 GSR HPRT1 IMMT FADS1 PLOD2 STARD4 ELOVL6 IDH1 INSIG1 HMBS ALDOA SLC2A1 LTA4H PPA1 MLLT11 HSPD1 USO1 PSMB5 TBK1 GLRX PSPH GBE1 YKT6 SLC6A6 PRDX1 PHGDH QDPR POLR3G DDIT3 FKBP2 MCM4 ITGB2 COPS5 RDH11 GMPS ACTR3 NFYC RIT1 SDF2L1 NAMPT CTSC HK2 SERPINH1 SLC37A4 PSAT1 ACTR2 MAP2K3 DDIT4 TM7SF2 NUPR1 PSMC6 BTG2 UCHL5 LDHA SKAP2 PDK1 MCM2 ETF1 PSME3 CFP ME1 ATP2A2 CORO1A CD9 HSPE1 GCLC CXCR4 SYTL2 PSMD13 SLA CDC25A ENO1 PFKL FADS2 PSMA3 SLC7A5 PPP1R15A GGA2 UNG GLA SQLE ERO1A IGFBP5 PSMG1 ATP5MC1 P4HA1 DHCR7 BUB1 STC1 CCT6A SHMT2 NHERF1 ACLY ADD3 ELOVL5 ASNS G6PD RRP9 EBP IFI30 PPIA UBE2D3 SQSTM1 HMGCR LDLR BHLHE40 NIBAN1 HSPA9 AURKA SCD TES XBP1 PSMC2 DDX39A EDEM1 TMEM97 SERP1 PSMC4 PLK1 AK4 PNO1 PSMA4 PIK3R3 RRM2 HSPA4 SEC11A TPI1 ADIPOR2 CYB5B SLC1A5 MTHFD2L DHCR24 SLC7A11 TFRC GAPDH NUP205 STIP1 HSPA5 CCNG1 PSMD14

Column: media-4.xlsx-C_GSEA_gene_sets-HALLMARK_MYC_TARGETS_V1
Genes (200): IMPDH2 VDAC1 HDAC2 EIF4H SRSF2 FAM120A TRA2B SNRPB2 MCM4 EIF3J EIF3D RPS6 COX5A ORC2 SNRPA PTGES3 TARDBP DDX18 MRPS18B MYC SF3B3 RPLP0 CLNS1A PRDX3 PABPC4 HNRNPA3 GSPT1 CTPS1 EIF4G2 H2AZ1 HDGF CCT3 SRSF1 EIF2S2 RPL34 RPS5 CYC1 HSPD1 AP3S1 YWHAQ U2AF1 ETF1 NAP1L1 IFRD1 UBA2 CSTF2 PSMA7 RPS10 TCP1 PPIA TOMM70 PHB2 KPNA2 PGK1 SRSF3 CCNA2 RNPS1 PSMA1 UBE2L3 YWHAE RRP9 PSMD1 ACP1 MCM5 VDAC3 CNBP MCM6 PCNA SMARCC1 MRPL23 PSMA6 HDDC2 SNRPD3 TRIM28 C1QBP SRPK1 STARD7 MCM2 RAD23B XPOT NCBP1 POLD2 KARS1 SNRPD1 SET PRDX4 KPNB1 RPS2 PWP1 RFC4 PSMD3 PRPF31 PA2G4 CDC45 MAD2L1 SF3A1 GLO1 HNRNPD EEF1B2 LSM7 PSMD8 EIF2S1 DDX21 ODC1 PSMA2 XPO1 VBP1 DHX15 DEK TYMS PSMB2 RPS3 SNRPA1 EPRS1 MRPL9 NOLC1 GNL3 CCT7 HNRNPR RAN TUFM PSMA4 NCBP2 SRM RPL14 PRPS2 XRCC6 HNRNPA1 CCT2 LSM2 CDC20 PSMC6 HPRT1 HNRNPC CDK4 RACK1 MCM7 NOP16 COPS5 ILF2 NPM1 UBE2E1 NHP2 PSMD14 POLE3 EXOSC7 RPL22 RANBP1 IARS1 NME1 CANX FBL PSMD7 PSMB3 SYNCRIP EIF4E HNRNPA2B1 NOP56 ABCE1 RUVBL2 TXNL4A CUL1 BUB3 GOT2 PPM1G EIF4A1 G3BP1 AIMP2 PSMC4 HSP90AB1 SRSF7 CDK2 RRM1 PCBP1 HNRNPU SNRPD2 SSB RPL6 ERH TFDP1 SNRPG PHB1 EIF3B USP1 DUT SLC25A3 CBX3 CCT4 SERBP1 HSPE1 NDUFAB1 CAD PABPC1 EIF1AX RPL18 LDHA CCT5 APEX1 RSL1D1 SSBP1

Column: media-4.xlsx-C_GSEA_gene_sets-HALLMARK_MYC_TARGETS_V2
Genes (58): FARSA PRMT3 HSPD1 DCTPP1 NIP7 CBX3 LAS1L PA2G4 SUPV3L1 PES1 GNL3 MCM5 FASTKD4 PLK4 PUS1 NOP16 SLC19A1 HSPE1 CDK4 NOP2 MPHOSPH10 RRP12 MCM4 AIMP2 PHB1 NOLC1 TFB2M TMEM97 RRP9 WDR74 PPAN MYBBP1A NOC4L DUSP2 PPRC1 BYSL NPM1 UNG MAP3K6 IPO4 IMP4 MYC SLC29A2 WDR43 UTP20 PLK1 RCL1 DDX18 GRWD1 RABEPK NDUFAF4 TCOF1 EXOSC5 SRM MRTO4 NOP56 SORD HK2

Column: media-4.xlsx-C_GSEA_gene_sets-HALLMARK_MYOGENESIS
Genes (200): SPARC ACTC1 TNNI2 COX7A1 AGL SORBS3 SCHIP1 SORBS1 TAGLN MYBPC3 GSN CDH13 AKT2 LPIN1 EFS COL6A2 MYL6B TEAD4 RIT1 MYH3 LAMA2 MYL1 TNNC1 FLII GNAO1 SH3BGR SOD3 CHRNG FGF2 MYOM1 CHRNA1 CTF1 ADAM12 CFD MYOM2 LARGE1 ACHE SPEG ERBB3 AK1 MYL7 MYOG GJA5 MYH7 MYLK IFRD1 CKM SGCG TNNC2 COL6A3 KCNH1 KIFC3 NOTCH1 SSPN MEF2D MYH8 APOD ATP6AP1 SVIL PRNP STC2 CRAT DAPK2 CHRNB1 IGFBP3 NCAM1 RYR1 BAG1 MYL11 MYH11 MYF6 CACNG1 MYH4 PTP4A3 REEP1 SPDEF MYO1C MEF2A GABARAPL2 PVALB ENO3 EPHB3 PDLIM7 TSC2 CD36 KCNH2 RB1 CKMT2 CASQ2 FDPS GPX3 CSRP3 MAPK12 BIN1 HSPB8 PC MYBPH ATP2A1 IGFBP7 CAMK2B TNNI1 HSPB2 SMTN DENND2B ITGA7 GAA PTGIS COX6A2 SIRT2 ABLIM1 OCEL1 SGCD PYGM AEBP1 IGF1 ACTA1 SLC6A8 CNN3 SCD TCAP PPP1R3C MB CASQ1 FOXO4 MYL4 MYL3 COL1A1 APLNR ITGB1 CRYAB NAV2 SH2B1 PGAM2 FHL1 ADCY9 HRC MAPRE3 AGRN TNNT2 SLN PSEN2 CAV3 HBEGF MYL2 NOS1 MYH1 TNNT3 DES SYNGR2 NQO1 ANKRD2 HDAC5 PLXNB2 KLF5 ITGB4 CACNA1H GADD45B DMD TNNT1 MRAS SPTAN1 DMPK DTNA SPHK1 LSP1 MYH9 COL15A1 TPM3 APP ACTN3 PICK1 MYH2 CKB TPM2 VIPR1 FXYD1 PPFIA4 ITGB5 CDKN1A SGCA TGFB1 PDE4DIP PKIA FABP3 PFKM MYOZ1 WWTR1 COL4A2 FKBP1B COL3A1 FST ACSL1 BHLHE40 LDB3 ACTN2 MEF2C EIF4A2 CLU TPD52L1 BDKRB2

Column: media-4.xlsx-C_GSEA_gene_sets-HALLMARK_NOTCH_SIGNALING
Genes (32): FBXW11 NOTCH3 CUL1 DLL1 WNT5A SAP30 KAT2A MAML2 FZD5 HEYL DTX2 ST3GAL6 DTX4 CCND1 ARRB1 PRKCA PSEN2 JAG1 HES1 SKP1 LFNG NOTCH2 PPARD APH1A TCF7L2 FZD7 DTX1 WNT2 PSENEN FZD1 RBX1 NOTCH1

Column: media-4.xlsx-C_GSEA_gene_sets-HALLMARK_OXIDATIVE_PHOSPHORYLATION
Genes (200): ACADVL NQO2 CYC1 MRPL15 PRDX3 HCCS UQCRC2 SLC25A12 NDUFB8 ISCA1 ATP6V0E1 ETFDH TIMM9 NDUFS6 COXFA4 PDHA1 NDUFAB1 MRPS30 MRPL34 ATP5MG SLC25A3 UQCR11 ATP5F1B IDH3G ACADM SURF1 COX15 CYCS ATP5F1D SLC25A5 NDUFA9 NDUFS2 GLUD1 MRPL11 IMMT GOT2 ALDH6A1 SDHA NDUFA6 SUCLA2 MDH1 NDUFV2 RHOT2 SUPV3L1 COX6A1 NDUFA2 CYB5A DECR1 NDUFB7 SLC25A4 MTRR DLD ATP5MF MFN2 COX7C NDUFB3 SUCLG1 NDUFA5 TIMM13 ATP5ME UQCRC1 ATP6V1C1 ACADSB VDAC3 ATP5PO SLC25A6 ECI1 ATP6V1E1 TIMM10 HSPA9 ETFB PHB2 ALAS1 MRPL35 AFG3L2 CASP7 MRPS11 FDX1 PDK4 COX7A2L NDUFB4 SDHC NDUFB1 AIFM1 LRPPRC NDUFS7 FXN CYB5R3 TIMM50 MTRF1 ATP5F1C DLAT ATP6V1D ACAA2 ISCU COX7B ECH1 HADHA COX17 CS POLR2F COX5B NNT NDUFA1 COX5A NDUFS3 COX6C UQCRH TOMM22 NDUFC1 NDUFS1 SLC25A11 COX7A2 PHYH OAT PDP1 ACAA1 OGDH ATP6V1G1 IDH3A MRPS12 MAOB MTX2 MRPS22 UQCRB HTRA2 BAX ATP5MC2 OPA1 COX4I1 VDAC2 NDUFV1 COX11 ATP5F1E ATP5MC1 ATP5PB UQCR10 CPT1A IDH1 NDUFB6 HADHB ATP6V1H IDH2 UQCRFS1 BCKDHA GPI BDH2 POR NDUFB5 COX10 ABCB7 TIMM8B NDUFS4 LDHA NDUFA7 OXA1L ATP5MC3 MRPS15 RHOT1 MGST3 SDHB PMPCA NDUFB2 SDHD NDUFA3 NDUFS8 FH GRPEL1 ATP5PF ATP1B1 COX8A GPX4 NDUFA8 ATP6V1F TOMM70 VDAC1 LDHB RETSAT ATP6V0C COX6B1 MPC1 MDH2 PDHB ATP5F1A UQCRQ IDH3B PDHX ECHS1 ATP5PD ACAT1 ATP6V0B TIMM17A ATP6AP1 SLC25A20 NDUFC2 TCIRG1 DLST ETFA HSD17B10 ACO2

Column: media-4.xlsx-C_GSEA_gene_sets-HALLMARK_P53_PATHWAY
Genes (199): ZMAT3 IER5 BTG2 PRMT2 H1-2 SERTAD3 TAX1BP3 SDC1 TGFA FDXR MAPKAPK3 FUCA1 CDKN2A APAF1 RAP2B DRAM1 MXD4 TM4SF1 RPL18 RETSAT EPHA2 PLXNB2 VWA5A RRP8 VAMP8 WRAP73 IRAK1 MXD1 CCNG1 RPL36 NOL8 TAP1 PCNA SERPINB5 OSGIN1 CD82 CDK5R1 TSC22D1 FAM162A SAT1 ALOX15B RNF19B SLC19A2 CCND3 CDKN1A GPX2 AK1 ZBTB16 DCXR CCNK DEF6 TSPYL2 FGF13 TPRKB ZFP36L1 SPHK1 NINJ1 FBXW7 STOM HDAC3 UPP1 POM121 AEN NDRG1 NUDT15 XPC PPM1D PRKAB1 ADA RB1 COQ8A APP HRAS SFN IL1A GADD45A BMP2 LIF PTPRE ZNF365 DDB2 TOB1 RACK1 TRIB3 RPS27L NUPR1 WWP1 GM2A GLS2 CCND2 PROCR CTSD ATF3 KLF4 RRAD DDIT3 TGFB1 ABCC5 RAB40C BAIAP2 EI24 CDH13 SEC61A1 BLCAP FOXO3 RXRA ABHD4 CGRRF1 SESN1 BTG1 ISCU TPD52L1 EPHX1 TM7SF3 DDIT4 CDKN2AIP PLK3 ANKRA2 KRT17 ST14 TCN2 POLH EPS8L2 CD81 IP6K2 RALGDS PHLDA3 TXNIP CSRNP2 NOTCH1 F2R FOS ITGB4 TNFSF9 HEXIM1 DNTTIP2 H2AJ BAK1 MKNK2 KIF13B TRAF4 SLC7A11 KLK8 STEAP3 JAG2 S100A4 SP1 MDM2 CYFIP2 VDR ACVR1B IER3 IFI30 BAX RPS12 TP63 FAS HMOX1 RAD9A PERP SLC35D1 DGKA CEBPA TCHH INHBB PMM1 NHLH2 ERCC5 CASP1 TP53 RHBDF2 SLC3A2 PDGFA RGS16 TRIAP1 CCP110 S100A10 PPP1R15A ABAT JUN HINT1 IRAG2 RAD51C CLCA2 PLK2 HSPA4L CDKN2B TRAFD1 SOCS1 LDHB PITPNC1 RCHY1 CTSF ELP1 TNNI1 H2AC25 PIDD1 PTPN14 HBEGF

Column: media-4.xlsx-C_GSEA_gene_sets-HALLMARK_PANCREAS_BETA_CELLS
Genes (40): AKT3 SRP9 SYT13 NEUROD1 HNF1A FOXA2 NKX6-1 PDX1 DPP4 SLC2A2 IAPP ELP4 G6PC2 PCSK2 SST SRP14 PAK3 ABCC8 DCX PKLR ISL1 LMO2 INS SCGN STXBP1 VDR NEUROG3 GCK NKX2-2 INSM1 SPCS1 FOXO1 SEC11A PAX6 PAX4 MAFB SRPRB GCG CHGA PCSK1

Column: media-4.xlsx-C_GSEA_gene_sets-HALLMARK_PEROXISOME
Genes (104): STS GSTK1 ABCD1 ACSL4 ECI2 CLN6 SERPINA6 EPHX2 SEMA3C MVP BCL10 IDH1 SOD1 HMGCL GNPAT YWHAH FABP6 ACAA1 ACOX1 HSD11B2 PEX5 CTPS1 ALDH1A1 UGT2B17 PRDX1 ACSL5 ELOVL5 PEX2 IDE ALB RXRG FADS1 LONP2 ESR2 ABCC8 SOD2 PEX13 TTR SCGB1A1 ISOC1 ABCC5 ERCC3 NUDT19 CAT RETSAT SLC25A19 PABPC1 SLC35B2 CRABP1 ABCB9 SULT2B1 ACOT8 ABCD3 TOP2A SLC27A2 CTBP1 DLG4 RDH11 DHCR24 IDH2 EHHADH CRABP2 ITGB1BP1 CADM1 CDK7 HSD3B7 ACSL1 DHRS3 HRAS ECH1 ERCC1 SLC25A4 CEL SCP2 ABCB4 FIS1 ALDH9A1 HAO2 CNBP CRAT ABCD2 CLN8 HSD17B11 CACNA1B TSPO PRDX5 VPS4B FDPS MSH2 PEX11A PEX6 SIAH1 SLC25A17 DIO1 HSD17B4 MLYCD PEX14 NR1I2 IDI1 PEX11B SMARCC1 ATXN1 ABCB1 SLC23A2

Column: media-4.xlsx-C_GSEA_gene_sets-HALLMARK_PI3K_AKT_MTOR_SIGNALING
Genes (105): MAPK10 CALR AKT1S1 TSC2 PITX2 MAP2K6 PTPN11 RAC1 RAF1 CDK1 ECSIT PTEN PLA2G12A CXCR4 GSK3B IL4 NOD1 TIAM1 SLA RPS6KA1 ACTR3 VAV3 CDKN1B IL2RG PIKFYVE STAT2 AP2M1 PAK4 PPP2R1B PDK1 CDK4 MAPK8 MAP3K7 NFKBIB TRIB3 ACTR2 TNFRSF1A RPS6KA3 DAPP1 ARHGDIA UBE2D3 CFL1 ARPC3 E2F1 ITPR2 PPP1CA RALB CDKN1A AKT1 NCK1 ACACA PLCB1 YWHAB SLC2A1 RPTOR IRAK4 FGF6 FGF22 UBE2N EIF4E ADCY2 CSNK2B PIK3R3 SMAD2 GNGT1 PLCG1 GNA14 PRKAA2 PIN1 CAB39 TBK1 FASLG MKNK2 EGFR DUSP3 PRKCB MAP2K3 MKNK1 LCK PRKAG1 MAPKAP1 HSP90B1 NGF ATF1 GRB2 ARF1 RIT1 TRAF2 MAPK1 PRKAR2A MYD88 HRAS FGF17 CDK2 SQSTM1 CAMK4 CAB39L DDIT3 MAPK9 PFN1 THEM4 CLTC RIPK1 SFN GRK2

Column: media-4.xlsx-C_GSEA_gene_sets-HALLMARK_PROTEIN_SECRETION
Genes (96): YKT6 GLA VPS4B RER1 GOSR2 ZW10 RAB22A SH3GL2 COPB1 DNM1L LAMP2 CLTA ICA1 SEC31A MON2 NAPA SGMS1 TMED2 SEC24D ABCA1 IGF2R COPE AP3B1 GOLGA4 TMED10 GALC VAMP3 YIPF6 RAB2A GNAS BNIP3 PPT1 USO1 ARFGEF2 RPS6KA3 ATP1A1 SNAP23 STX7 VPS45 CLCN3 CAV2 ATP7A AP1G1 VAMP4 AP3S1 M6PR ATP6V1B1 SEC22B ANP32E TMX1 DST KRT18 TPD52 VAMP7 ADAM10 ARF1 ARFGEF1 ARFGAP3 ATP6V1H RAB5A AP2M1 OCRL RAB14 STX16 AP2B1 SCAMP1 EGFR PAM AP2S1 NAPG SCRN1 CLN5 KIF1B DOP1A SCAMP3 ARFIP1 COPB2 CTSC STAM ERGIC3 ARCN1 TSPAN8 SOD1 SSPN SNX2 BET1 TSG101 RAB9A CD63 TOM1L1 STX12 LMAN1 COG2 MAPK1 GBF1 CLTC

Column: media-4.xlsx-C_GSEA_gene_sets-HALLMARK_REACTIVE_OXYGEN_SPECIES_PATHWAY
Genes (49): G6PD GCLM NDUFA6 NQO1 FES IPCEF1 HHEX HMOX2 SOD2 SCAF4 NDUFS2 TXNRD1 PRDX4 LSP1 JUNB GPX4 CDKN2D ERCC2 STK25 CAT SRXN1 PRDX1 FTL PTPA OXSR1 EGLN2 ABCC1 PFKP SELENOS PRDX6 TXNRD2 GLRX LAMTOR5 GLRX2 PDLIM1 MBP PRDX2 TXN GPX3 SOD1 PRNP NDUFB4 MSRA MPO GSR GCLC SBNO2 MGST1 ATOX1

Column: media-4.xlsx-C_GSEA_gene_sets-HALLMARK_SPERMATOGENESIS
Genes (135): MTOR H1-6 MLLT10 ZC3H14 IL13RA2 GAPDHS ACRV1 PHF7 YBX2 ART3 RFC4 DDX4 GFI1 TNNI3 DNAJB8 TOPBP1 MAP7 TNP2 HSPA4L HOXB1 CDK1 PHKG2 GSTM3 CAMK4 PAPOLB PEBP1 DPEP3 ZC2HC1C SEPTIN4 HSPA2 PRM2 ADCYAP1 HBZ MEP1B NPY5R PCSK1N JAM3 TULP2 CHFR RPL39L ZPBP ZNRF4 PARP2 TKTL1 STRBP DMRT1 VDAC3 SIRT1 ELOVL3 AURKA PIAS2 TLE4 NEFH SLC2A5 IDE DBF4 PGK2 SCG5 OAZ3 MAST2 SLC12A2 GSG1 PDHA2 CFTR BUB1 GMCL1 NF2 SPATA6 CCT6B ARL4A TUBA3C DDX25 CHRM4 ALOX15 GRM8 EZH2 COIL NAA11 BRAF ODF1 CLPB SHE PRKAR2A NCAPH ADAD1 SNAP91 ACKR5 TCP11 GAD1 CLVS1 LDHC RAD17 TTK CNIH2 PSMG1 CST8 ACE DCC AKAP4 ADAM2 NPHP1 DMC1 CCNB2 HTR5A IL12RB2 STAM2 CCNA1 CLGN KIF2C PACRG NOS1 ACTL7B CRISP2 CSNK2A2 SPMAP2 AGFG1 SCG3 HSPA1L IP6K1 MLF1 SYCP1 TEKT2 NEK2 PCSK4 LPIN1 TNP1 POMC TALDO1 PGS1 IFT88 CDKN3 TSSK2 MTNR1A ACRBP TSN

Column: media-4.xlsx-C_GSEA_gene_sets-HALLMARK_TGF_BETA_SIGNALING
Genes (54): ID3 CTNNB1 PPP1R15A ACVR1 HIPK2 SMAD1 SERPINE1 UBE2D3 PMEPA1 TGIF1 KLF10 LEFTY2 RAB31 TRIM33 SMAD3 XIAP PPP1CA SMURF1 CDK9 FNTA CDH1 SMAD7 HDAC1 WWTR1 SKI SMURF2 APC ARID4B TGFB1 NCOR2 FURIN FKBP1A TGFBR1 ENG SMAD6 CDKN1C RHOA SPTBN1 LTBP2 ID2 TJP1 JUNB THBS1 MAP3K7 BCAR3 BMP2 NOG BMPR2 SLC20A1 IFNGR2 SKIL PPM1A ID1 BMPR1A

Column: media-4.xlsx-C_GSEA_gene_sets-HALLMARK_TNFA_SIGNALING_VIA_NFKB
Genes (200): CFLAR CCL20 TSC22D1 TNC CXCL1 CXCL10 CSF1 RELB TNFAIP6 SLC2A6 EGR2 REL TRAF1 ZFP36 ID2 SGK1 CD44 GADD45B IL1B SDC4 PMEPA1 TNIP2 IER3 TGIF1 TRIP10 KDM6B DENND5A SLC16A6 EGR3 CCL4 CCND1 NR4A1 TNF CD69 F3 IL6 IFIT2 RNF19B TIPARP GPR183 IL6ST SERPINB8 NFE2L2 DUSP1 CXCL11 LAMB3 PLAU BCL6 KLF4 ACKR3 BTG3 BIRC2 EFNA1 RIGI BCL3 OLR1 IL1A FOS SMAD3 STAT5A IER5 NR4A3 RCAN1 SNN JUN TNFAIP3 AREG SAT1 ICOSLG MARCKS DNAJB4 MSC SOCS3 NFAT5 EHD1 DUSP5 EDN1 TNFAIP2 MAFF SERPINB2 YRDC JUNB CEBPB PANX1 BTG2 FJX1 NINJ1 PHLDA2 CD83 RIPK2 MAP3K8 EGR1 TLR2 CCL2 IER2 CDKN1A MCL1 JAG1 SERPINE1 TNFRSF9 GADD45A MXD1 IL18 ZC3H12A ATP2B1 PLEK FOSL2 B4GALT5 CCRL2 KYNU TNIP1 BIRC3 ATF3 BHLHE40 CD80 ETS2 PLAUR PDLIM5 NFKBIA PDE4B KLF10 CLCF1 HBEGF IL15RA PPP1R15A SQSTM1 GEM RHOB CCNL1 PLK2 SPSB1 G0S2 DUSP4 ABCA1 CSF2 PNRC1 PTX3 CXCL3 CXCL2 SPHK1 CCL5 IRF1 IFNGR2 CXCL6 BMP2 PLPP3 HES1 IL23A FOSL1 KLF2 PFKFB3 LITAF IFIH1 LIF NFKB1 ICAM1 B4GALT1 NAMPT FOSB DRAM1 NR4A2 PHLDA1 NFKB2 SLC2A3 IL7R NFKBIE IRS2 EIF1 MYC GFPT2 PTGER4 PTGS2 TNFSF9 SIK1 SOD2 TAP1 GCH1 TNFAIP8 CEBPD KLF6 DUSP2 TANK CCN1 ZBTB10 NFIL3 BCL2A1 BTG1 LDLR PTPRE IL12B FUT4 KLF9 MAP2K3 VEGFA RELA INHBA F2RL1 PER1 TRIB1 TUBB2A

Column: media-4.xlsx-C_GSEA_gene_sets-HALLMARK_UNFOLDED_PROTEIN_RESPONSE
Genes (113): YWHAZ SPCS3 CNOT4 EIF4EBP1 CEBPB PAIP1 ZBTB17 CALR H2AX EDC4 DCTN1 NOLC1 SDAD1 CKS1B CNOT6 EIF4A1 TARS1 EIF4G1 STC2 KIF5B HSPA5 TATDN2 DNAJB9 FKBP14 EDEM1 TSPYL2 SSR1 POP4 KDELR3 NFYA WFS1 DCP1A SLC7A5 ATP6V0D1 ARFGAP1 DNAJC3 EIF4A3 SEC31A GEMIN4 BANF1 RRP9 PDIA6 CHAC1 NOP56 EXOC2 EEF2 SLC1A4 CNOT2 SKIC3 PDIA5 DKC1 IARS1 KHSRP PSAT1 CEBPG EXOSC5 GOSR2 SEC11A NFYB DNAJA4 ERN1 EIF4E XPOT IMP3 MTHFD2 TUBB2A VEGFA ALDH18A1 SRPRB DCP2 EXOSC1 DDIT4 CCL2 SLC30A5 SRPRA HSP90B1 DDX10 SPCS1 EXOSC10 PARN IFIT1 PREB XBP1 LSM4 EXOSC2 ATF4 FUS ERO1A ATF3 YIF1A RPS14 IGFBP1 EXOSC9 ATF6 BAG3 EIF4A2 WIPI1 EIF2AK3 SERP1 NABP1 NPM1 CXXC1 SHC1 ASNS HERPUD1 EXOSC4 MTREX HSPA9 HYOU1 NHP2 EIF2S1 NOP14 LSM1

Column: media-4.xlsx-C_GSEA_gene_sets-HALLMARK_UV_RESPONSE_DN
Genes (144): DLG1 TGFBR3 BMPR1A CDKN1B CDK13 PRKCE ANXA4 APBB2 CAP2 SMAD7 SYNJ2 PPARG CDC42BPA FZD2 TGFBR2 MAP2K5 RXRA PTPRM SCAF8 NR3C1 PIK3CD PDGFRB DDAH1 PLCB4 PHF3 MMP16 PDLIM5 MIOS MT1E ADGRL2 FYN ABCC1 PIK3R3 NEK7 RBPMS COL1A2 GCNT1 ADD3 CELF2 FBLN5 AGGF1 ATRN PRKAR2B RASA2 NR1D2 RUNX1 ATP2C1 HAS2 INSIG1 COL3A1 WDR37 COL5A2 NRP1 SPOP RND3 DAB2 CITED2 ATP2B1 MAP1B ARHGEF9 SMAD3 MGLL TENT4A TOGARAM1 NOTCH2 ACVR2A LTBP1 LAMC1 SNAI2 VAV2 ATRX PMP22 DLC1 ITGB3 ATP2B4 ZMIZ1 KCNMA1 TJP1 YTHDC1 ERBB2 CDON PTGFR BDNF SLC7A1 SFMBT1 CAV1 MYC DMAC2L PTPN21 ATXN1 IGF1R MTA1 PLPP3 BHLHE40 GJA1 MAGI2 AMPH PRKCA PRDM2 NFKB1 SDC2 ICA1 SERPINE1 KIT SCN8A KALRN ID1 SRI ANXA2 F3 RGS4 MRPS31 SIPA1L1 IRS1 DYRK1A LDLR MGMT VLDLR BCKDHB PEX14 EFEMP1 SYNE1 COL1A1 DUSP1 CCN1 AKT3 NFIB MAPK14 PTEN PIAS3 DBP TFPI SCHIP1 IGFBP5 COL11A1 NIPBL SLC67A1 CACNA1A FHL2 LPAR1 INPP4B ADORA2B GRK5 MET

Column: media-4.xlsx-C_GSEA_gene_sets-HALLMARK_UV_RESPONSE_UP
Genes (158): ENO2 POLR2H PPAT NXF1 AQP3 SLC25A4 OLFM1 TST NUP58 EPCAM RRAD IL6ST TCHH CHRNA5 SPR FOSB HNRNPU PTPRD CASP3 CDK2 NTRK3 RPN1 NPTXR HLA-F ALDOA SIGMAR1 EIF5 DGAT1 CCK CDKN2B NR4A1 YKT6 TAP1 ATP6V1C1 IL6 PSMC3 DLG4 DNAJA1 EIF2S3 E2F5 CDO1 ONECUT1 SULT1A1 APOM BTG3 PPP1R2 CLTB RAB27A PARP2 EPHX1 HYAL2 CXCL2 MSX1 TYRO3 ICAM1 SLC6A8 MARK2 LHX2 CA2 PPT1 RHOB JUNB ASNS ATF3 NAT1 RET IRF1 ACAA1 STK25 GAL SELENOW GCH1 SLC6A12 NKX2-5 RASGRP1 TFRC MAPK8IP2 DDX21 FOS TARS1 CTSV MMP14 SHOX2 PRKCD HMOX1 CDC5L LYN IGFBP2 POLE3 SOD2 PDAP1 DNAJB1 AMD1 SQSTM1 HSPA13 FMO1 ATP6V1F CLCN2 GRPEL1 GGH PPIF FGF18 HSPA2 CEBPG CNP GLS FURIN FKBP4 CDC34 MAOA C4BPB TACR3 TUBA4A BID CREG1 GPX3 MRPL23 GRINA NPTX2 ARRB2 TGFBRAP1 PRPF3 AGO2 MGAT1 CYB5R1 TMBIM6 BTG1 STARD3 RXRB NFKBIA BAK1 CCND3 CYP1A1 CDKN1C COL2A1 CYB5B WIZ KCNH2 PLCL1 AP2S1 STIP1 PRKACA ABCB1 UROD KLHDC3 RFC4 BMP2 CHKA ALAS1 BCL2L11 BTG2 PDLIM3 H2AX BSG HTR7 CCNE1 FEN1 POLG2

Column: media-4.xlsx-C_GSEA_gene_sets-HALLMARK_WNT_BETA_CATENIN_SIGNALING
Genes (42): NKD1 TCF7 JAG2 CCND2 PPARD SKP2 PTCH1 AXIN2 KAT2A HDAC2 DKK4 DKK1 PSEN2 RBPJ NCOR2 WNT6 MYC FZD1 LEF1 NUMB TP53 CUL1 DLL1 HEY2 DVL2 FZD8 AXIN1 CSNK1E HDAC11 HEY1 HDAC5 MAML1 ADAM17 CTNNB1 GNAI1 WNT5B JAG1 NOTCH4 FRAT1 WNT1 NCSTN NOTCH1

Column: media-4.xlsx-C_GSEA_gene_sets-HALLMARK_XENOBIOTIC_METABOLISM
Genes (200): CYFIP2 TMEM176B AHCY FMO1 ATP2A2 CASP6 CDA NDRG2 TMEM97 PDK4 LPIN2 HSD11B1 SLC12A4 AOX1 IGFBP1 PEMT HMOX1 SLC35D1 AQP9 MBL2 ADH1C AP4B1 NQO1 CA2 MARCHF6 LONP1 GSTT2 PPARD ALAS1 SLC1A5 CYP2E1 GCH1 ELOVL5 IL1R1 GART HSD17B2 ECH1 RETSAT IRF8 TGFB2 ACP1 FAH ATOH8 NPC1 CROT APOE GCKR CYP1A2 SHMT2 ADH5 TDO2 HACL1 ESR1 GSTA3 PTGR1 F10 ABCC3 SLC6A12 TNFRSF1A HES6 ACO2 BCAT1 BLVRB PMM1 ACP2 ITIH1 TPST1 IDH1 CRP UPP1 HRG DCXR BCAR1 ABCC2 CFB PGD IGFBP4 SPINT2 NFS1 CCL25 GCLC CYP2J2 ITIH4 GSR PDLIM5 HNF4A FETUB SLC6A6 HPRT1 ABHD6 ARG2 GABARAPL1 UGDH DDAH2 SLC46A3 TAT PSMB10 CYP1A1 SMOX GSS BPHL MTHFD1 EPHA2 PGRMC1 DHRS1 ARPP19 PTS PC FAS PLG ANGPTL3 PTGES3 CNDP2 KARS1 XDH CBR1 VNN1 ACSM1 CYP2C18 CYP27A1 FABP1 TMBIM6 PROS1 SLC35B1 EPHX1 LEAP2 GSTM4 SERTAD1 GSTO1 CYP26A1 CYP4F2 DHPS DDT SLC22A1 SERPINE1 ABCD2 MPP2 GAD1 HGFAC SAR1B CSAD PINK1 ETS2 AKR1C3 VTN FBP1 TTPA NMT1 NINJ1 G6PC1 CYB5A MT2A CYP17A1 GNMT ALDH9A1 FMO3 UPB1 RAP1GAP ENPEP KYNU PTGES TYR ALDH2 ASL CYP2S1 ACOX2 MCCC2 MAN1A1 MAOA RBP4 COMT ENTPD5 TKFC CDO1 ID2 ARG1 F11 ETFDH POR PTGDS REG1A ALDH3A1 LCAT ACOX1 DHRS7 SERPINA6 CES1 PYCR1 ACOX3 AKR1C2 JUP PAPSS2 GCNT2 IGF1 CAT CD36 ADH7 DDC SSR3 FBLN1

Column: media-4.xlsx-C_GSEA_gene_sets-ATF3_Q6
Genes (251): TJP1 HAUS2 VIP NPPC GSE1 PDP1 AKAP3 ARID4B ICA1 MYL6 ACSBG2 GNL1 NCDN ATP6V0C CYLD PNMA3 GPR3 MITF EEF2 PPP1R15A ABHD16A CRH IKBKB DNAI1 SST BNIP3L TMEM147 CCNA2 WFDC3 UBE2B OLFML2A GGPS1 HS6ST2 SPI1 FAM81B MXD1 PAK3 KLF13 EIF1 RPL4 C11orf87 HSD11B1 CMSS1 ZNF184 FAM174A GPBP1 GPM6B ABCE1 TRIM8 AKIRIN1 SLN RING1 SLC44A4 CREB5 ELOVL5 CYSTM1 DHX36 PPFIBP1 FOXRED1 MAP3K13 ZWILCH CREM GDNF PHOX2B DES UBE2H ADAP1 IRF2BPL MBNL1 WNT4 HOXC10 PFAS DAAM2 DUSP3 PAK6 MAFF CCN4 DUSP10 ISL1 DCTN1 CD37 MAP1B HAS1 CCND1 PER1 NR2E1 PHACTR3 LMO3 CCIN RAI1 RBKS TRIM39 RUSC1 RAB25 JUND CLSTN3 TRIB1 SCG2 ZFP36L1 TMEM270 CDC20B HHIP PPP2R5B ANAPC10 ASB17 FAM131A LDHA CLCN5 DUSP1 TRAF4 CIMAP1C SPEG BRSK1 CTC1 MAPRE1 CORO6 OLIG2 FBXW11 RPS29 HID1 GPR162 ATG5 RUNDC3A SORT1 PPP2R2A FAM219A CDX4 SCN3B TAOK2 MCAM DAAM1 DDX51 EHD1 HMGB4 ZNF593 ING4 FLRT3 IGF1 GLYR1 THOC1 PNRC1 ABR UBQLN3 GARIN1B CHGB CNN3 CBX8 AREG CCNI RNF166 ABLIM2 CACNA1G CHPF FOSB HERC1 NUP214 ZSWIM8 ADRA1B NFATC1 PKP4 IL11 PPM1A IL21R ZDHHC8 STRIP1 TOP1 RFX1 PBXIP1 AGPAT4 BABAM2 PRR3 LMO4 DNAJB5 BARHL1 ILRUN CLDN6 CDKN1A TSPAN7 YME1L1 NOL4 CCDC148 SRPRA IRX4 PPARGC1A TUBB2B NDEL1 INSM1 ATF3 RCE1 SUV39H2 RNF44 PLEKHA1 HSP90AB1 TNFRSF19 ORAI1 IRX6 UCN KMT2E YWHAZ PITPNC1 SLC18A2 TNFRSF21 FAM78A GEM KCNN2 FOXD3 VPS37B SIK1 PTPRU JUN GPR42 PNMA6A ADCY8 AHI1 TIPRL DNAJC1 CDC42 ADAM11 KLF9 MAP1LC3A OSR1 NSD3 SGIP1 TMEM39A CFL2 DMP1 LGR5 FAXC STARD13 TBC1D32 TNFRSF12A PAFAH1B1 HS3ST2 DOK1 NDST4 EPHA2 ZFAND5 MBNL2 TP53TG5 PACRGL PLCD3 RPRD1A BSDC1 CD2AP SULT4A1 ADARB2 BRAF BCL6 MXRA8 PITPNA ZNF367

Column: media-4.xlsx-C_GSEA_gene_sets-TGAYRTCA_ATF3_Q6
Genes (543): CENPE AKIRIN1 NTS ABHD16A PPP1R15A SELE PICALM NEUROD6 PLCD3 PLCZ1 CCIN CH25H RCE1 IKBKB RCAN2 XPNPEP3 DNAJC14 PBXIP1 ACTR1B ZBTB11 MAPK10 PPFIBP1 NF1 MOB4 ZMYND15 KCNK7 TH RIPOR1 LMO3 C5orf46 DUSP3 SDHB RCAN1 IQCF1 ELOVL5 MAOA AREG ATP5F1D CREM HAPLN1 RBM18 SCHIP1 FAM186B QSOX1 SPDYE1 DDX19A GPRASP2 GPR3 ACTL9 EEF2 UBL4B FAM170A COL6A3 MLF2 CCN4 VPS37B IZUMO1 CNN1 HOXC4 GALNT15 PRR3 FGF12 ACAP3 ZNF184 UBAP1 ESS2 TNFRSF19 FAM219A STARD13 CXCL16 ABR NFATC1 MID1 SCAMP5 ASPHD1 FLT1 PDLIM3 MYL6 ZFP36L1 AJUBA ZMYM2 CAMK2D EPHA2 CS PNRC1 FFAR3 C1orf35 C18orf54 CBFA2T2 ABI3BP ZNF576 FEZF2 SEPTIN4 GLTP FOS MYO7A JUND ZC3H10 CYLC2 CTNND1 LEMD1 LTBP1 TPM3 RRAD RARB CCDC54 SCRT2 STMN4 IQGAP3 C1orf116 ZNF335 SESN3 CA12 ST13 PKP4 SLC3A2 NUP98 ELL2 HAS1 PRX CUZD1 LIN54 CACNA1G ADNP2 MXD1 FIGN TJP1 SIPA1L2 MAP3K13 GPR162 DUS2 SLN DEPDC4 MARCHF10 ZIM2 SPMIP6 RNF38 IL13 ITK TMEM59L TSC22D2 TP53INP2 RAI1 SLC38A6 GARIN1B DDX51 YWHAZ PPP2R5C PER1 SNAP25 CIMAP1C DES SUV39H2 PNMA6A BRAF ACSBG2 KCNN2 DNTTIP1 OLIG2 GTF2F1 PNMA3 UBQLN3 IL22 GNL1 POLR2A SYNGR1 MAFF PPP2R2A MAML3 RAD51C IRS4 F2RL2 CCDC86 RNF14 TAOK2 TRAP1 HS3ST3A1 RHOJ ANKS1A RELA SGK2 MITF DNAJC13 PHOX2B MBNL2 SPATA7 PARD6A LOXL3 CPNE1 SPOCK2 ADARB2 CALM1 NR4A2 KYAT1 CFTR GPR22 DNAI1 FAM81B IGF1 FAIM2 CHPF ZBTB18 CDS1 CYSTM1 C22orf31 RUNDC3A ASB17 SPAG9 PPP2R5B GAPDHS NDUFA10 FBXO34 ITPRIP HOOK1 STAG2 MAG QPCT RNF44 CCL4 RND2 DDX17 INTS7 NT5C1B GAB2 CLDN6 GRIN1 GRK2 BSND DAAM1 FOXD3 SPEG RAD23A CALCA MAF PTH SLC38A1 KCNK1 HBS1L NUBPL C11orf87 BSCL2 FLRT3 CD74 SLC44A5 WFDC3 PTHLH ITM2B ARL4D TMEM147 SENP2 CARTPT OGDH DNAJB4 NCALD MMP12 THADA RPS29 ATG5 CCNA2 IFT43 TGM1 WBP1L KCNF1 TPPP2 TENT4B STAT3 THOC1 BSDC1 SPRY1 GLOD4 DTD2 NOVA2 RAB11B PRSS27 PACRGL USP48 MAP1B DHX36 ZFAND2B RPL41 ATP6AP1 ARIH1 MTSS1 TFDP2 PCSK1 PPM1A HMGB4 MAP1LC3A PAK6 PTPRU BABAM2 AP2A2 SNX16 FAM131A CELF3 DOK1 CELSR3 RNF148 DDX28 CREBZF CHMP1B UMPS SPATA46 SPRR1A ALS2 CLDN7 ERCC6L2 CYLD PDP1 H4C5 IL21R DUSP10 MYOCD CBX8 ZDHHC19 PITX2 TSPAN7 TGIF2LY ADGRG4 SST RAB25 KCNA5 VRK3 KLF9 PITPNC1 SPATA2L FGF6 FAM53C UCN TAF11 UBQLN1 LMCD1 MCAM TRAF4 SH3BGR PAK1 STX5 LDHA FAXC DNAI3 TSPYL4 TTLL10 PCSK2 HSP90AB1 VGF SCP2D1 ARHGAP30 CDK13 RPRD1A CYP11A1 CD2AP ADRA1B TBC1D32 DIO2 TNFRSF21 ANGPTL2 OSBPL9 MEX3D DUSP1 OSR1 EGFR CHD4 CRX MYT1 TBL1X NR2E1 GBP5 RAB1A PAFAH1B1 RUNX1 AVPI1 GPBP1 EPB41 HAUS2 CLCN4 POGK AGO2 EFS GEM ATP6V0C MRRF SPI1 FSCB NUP214 BNIP3L CNN3 DMP1 ATL2 SIK1 TSC22D1 PPARGC1A UBE2H PLEKHA1 RBP5 CHGB PLN CAPZA3 ORAI1 LGR5 AHI1 CRH LRRN4CL ID1 ANAPC10 TIPRL PHACTR3 RBM3 HCN4 ZBTB37 SYNGR3 MMGT1 NUP42 ABCE1 IRX4 ZBTB4 TP53TG5 TEX14 PRSS12 TMEM62 SPACA7 PPP2CA NOL4 MXRA8 IL9 CFL2 NCDN ADAP1 RBKS NOC4L SEMA4C DNAJC27 MRGPRF EYA1 RNF11 GNB4 SCG2 LRRC57 TGIF2LX ADCY8 GRIA4 IRF2BPL TACC2 JUN IGF2R TAGLN CTC1 SLC25A25 ABLIM2 NDST4 DCDC1 FGF23 IRX6 BARHL1 ALLC SLC18A2 ZKSCAN5 ESM1 SNCAIP DNAJC5B NCK2 MYOZ2 HAND1 SPAG6 CLSTN3 PFAS RAB30 KCNK18 MAP9 IFT20 AKAP12 PTPRC SULT4A1 LTAP1 AKAP3 EHD1 KCTD8 PSMD3 PRICKLE2 AFF4 SULT2B1 HS3ST2 RUSC1 PEG3 HIPK1 GNG3 GABARAPL1 SRRM4 ING4 GLT6D1 TNFAIP1 RELB TLX3 ZNF367 TGIF2 G3BP2 GLI1 DNAJC1 DCTN1 SCN3B NDUFB2 CSPP1 MANEAL MRM3 NPPC ZFYVE27 ACTL7A MKNK2 GPM6B OLFM1 KICS2 ZNF593 TMEM39A DENND2B ADAM11 SLC35G3 GPR42 YTHDC2 CMSS1 CDR2L NEBL KBTBD12 CDC42EP4 CLCN5 FAM174A SGIP1 DAPK3 RNF7 SBF1 DAAM2 PDGFA CRLS1 HSD11B1 TES WNT10A CCDC148 CDX4 FBXW11 SLK DLGAP4 P2RX3 GTF3C1 MICALL1 HDX

Column: media-4.xlsx-C_GSEA_gene_sets-REACTOME_ATF4_ACTIVATES_GENES_IN_RESPONSE_TO_ENDOPLASMIC_RETICULUM_STRESS
Genes (27): DDIT3 PARN DIS3 EXOSC4 CEBPG CEBPB EXOSC7 EXOSC1 DCP2 HERPUD1 EXOSC3 ATF6 CXCL8 NFYC IGFBP1 EXOSC6 KHSRP ATF4 EXOSC5 NFYA CCL2 NFYB ASNS EXOSC9 EXOSC2 ATF3 EXOSC8

Column: media-4.xlsx-C_GSEA_gene_sets-KRIGE_AMINO_ACID_DEPRIVATION
Genes (29): CCNG2 FYN CLEC7A CEBPB SESN2 SLC7A11 MARS1 ATF5 TRIB3 ASS1 CTH STC2 PSAT1 CARS1 VEGFA DDIT3 CDKN1A CHAC1 GADD45A CBS ATF3 PPP1R15A RETN WARS1 DDIT4 ASNS CXCL8 SLC38A2 SARS1

Column: media-4.xlsx-C_GSEA_gene_sets-REACTOME_AMINO_ACID_TRANSPORT_ACROSS_THE_PLASMA_MEMBRANE
Genes (33): SLC7A2 SLC7A10 SLC7A6 SLC25A29 SLC1A4 SLC3A2 SLC43A2 SLC7A9 SLC6A12 SLC38A3 SLC7A1 SLC43A1 SLC7A3 SLC1A5 SLC6A14 SLC7A11 SLC7A8 SLC36A2 SLC7A7 SLC36A4 SLC6A19 SLC6A18 SLC6A6 SLC38A2 SLC38A5 SLC6A20 SLC36A1 SLC16A10 SLC38A1 SLC7A5 SLC3A1 SLC38A4 SLC6A15

Column: media-4.xlsx-C_GSEA_gene_sets-REACTOME_METABOLISM_OF_AMINO_ACIDS_AND_DERIVATIVES
Genes (374): LIPT1 PSMB10 MPST CKM PSMB4 RPS15A RPL23 UBA52 PSPH HNMT PSMB9 AZIN1 PXMP2 RPL17 SERINC4 RPS18 DUOX1 LARS1 GLUL AANAT SAT1 RPL30 RPS4X RPL29 AHCY PSMA7 ADO CKB RPL5 PSME3 ARG1 TSHB SLC25A13 BCKDHB RPL3 FAU PSMB5 RPL38 PAPSS1 ASL ALDH6A1 RPS16 NMRAL1 RPS4Y1 NNMT KARS1 RPL37 TPH2 MTR PSME1 RPS12 GAMT DLD RPS21 MTAP MARS1 RPS2 CBS SLC6A8 AADAT AIMP1 GADL1 GPT2 RPL34 PPM1K ACAD8 RPS8 GCSH HAAO TH TSTD1 GLUD1 AGXT2 SLC5A5 RPLP1 RPL12 RPL11 BCKDHA GRHPR RPS28 AGXT PSMD5 PSMA3 ACADSB SLC44A1 BBOX1 SHMT1 RPS3A CKMT1B MRI1 RPL8 RPL37A RPS3 RPL22 SCLY TAT RPL18A RPS17 RPL10A PSMD14 DCT PSME2 RPL26 ARG2 RPL19 CHDH SLC25A10 ASPNAT QDPR PDHA1 SMS GLDC HGD SLC45A2 PAOX PSMB6 RPL36 RPS25 PSMC5 OCA2 FAH PSMA6 ASPA PSMD2 RPS5 ASRGL1 SERINC5 RPLP2 DLAT PSMD4 AASS EEF1E1 SQOR RPS6 ASNS BCKDK ALDH7A1 HYKK PDHB PYCR3 PSMB11 GOT2 SLC36A4 TDO2 SLC6A11 PNMT PSMB3 PYCR1 PHGDH RPL9 PSMD6 RPL27A AUH RPS13 AMDHD1 ASS1 OAZ3 DMGDH OAT CPS1 PSMA4 SLC3A2 GPT RPL31 PSTK HAO1 TPH1 SDSL RIMKLB RIDA EPRS1 PSMD7 OGDH PAPSS2 RPS7 PIPOX GLUD2 RPL7A RPL23A RPL10L SEM1 OTC NDUFAB1 CTH AFMID PSMB7 PAH PSMC1 CARNMT1 SDS KYAT1 RPL39 HIBADH RPLP0 ADI1 AZIN2 ODC1 NAGS SUOX ALDH9A1 SERINC1 SMOX PSMB8 TYR RPS27A SARDH RPL24 FMO1 DAO PSMA1 KMO GOT1 ALDH18A1 RPL18 RPS15 RPS10 PYCR2 PSMB2 SLC25A12 LIPT2 FTCD AMT HIBCH ASPG PSMA2 IYD MCCC2 AGMAT DIO2 RPSA RPL3L PSMD9 RPS29 RPL14 RPL10 RPS14 RPL39L OAZ2 RPL21 RPL41 TST PDHX INMT DIO1 PSMC3 GCDH BCAT1 GCAT ETHE1 PRODH2 DBT RPL6 IDO1 SEPHS2 RPL32 CKMT1A CRYM RPL26L1 GSTZ1 PSME4 PSMC2 EEFSEC TYRP1 PSMF1 PSMD3 RPS23 BCAT2 GNMT ENOPH1 ECHS1 RPL27 SRR SRM PCBD1 RPS27 PSMD13 HOGA1 RPS4Y2 HDC SLC6A7 RPL13A RPL13 BHMT2 IVD GATM UROC1 HPD SLC25A15 HAL KYNU ALDH4A1 PHYKPL PSMC4 DARS1 QARS1 RIMKLA SERINC3 CARNS1 SLC25A2 GLS DHTKD1 PSMA5 MCCC1 PSMC6 AIMP2 IDO2 RPL15 RPS27L RPL7 GSR BHMT CKMT2 CGA DBH CDO1 APIP FOLH1 AMD1 KYAT3 DDO PSMD1 SERINC2 PSMD11 RPL36AL DIO3 GLS2 RPL35A SLC6A12 TXN2 RPL35 PSMD8 DUOX2 SEPSECS TXNRD1 SLC25A44 RARS1 NQO1 TPO MAT1A RPS11 RPL4 DDC SLC7A5 RPS20 RPS9 IARS1 PSMB1 ASMT SECISBP2 PSMA8 IL4I1 TMLHE RPS19 PDHA2 PSMD10 PSMD12 PSAT1 RPS26 ACAT1 OAZ1 DLST RPS24 MTRR LIAS HSD17B10 NAALAD2 RPL22L1 PRODH RPL28 ACMSD CSAD RPL36A SARS1 SLC25A21

Column: media-4.xlsx-C_GSEA_gene_sets-REACTOME_RESPONSE_OF_EIF2AK4_GCN2_TO_AMINO_ACID_DEFICIENCY
Genes (102): EIF2S3 RPL22L1 RPS29 RPS20 ASNS RPL17 RPL37A RPL13 CEBPB ATF2 RPS14 RPL12 CEBPG RPS27 RPLP1 RPS7 RPS11 EIF2S2 RPS4X RPS10 RPL22 EIF2S1 RPS26 RPL27A RPL34 RPL29 RPL39 ATF3 RPL7A RPL26 RPS6 RPL36AL RPL18A RPL10A RPL10 RPL24 RPS27A RPS9 RPL36 RPS13 RPS27L RPL30 EIF2AK4 RPL7 RPL6 RPS4Y1 RPL23A RPL39L RPS24 RPL4 RPL18 RPS3A RPL27 RPS15 TRIB3 UBA52 RPL41 RPS8 RPL9 RPS19 RPS2 DDIT3 RPL32 RPL23 RPS23 RPL35A RPS16 RPS15A RPL15 GCN1 RPS5 RPS17 RPL37 RPS28 RPS3 RPL14 RPSA RPLP2 IMPACT RPL3 RPL28 RPL31 RPS25 RPL21 RPL3L RPL38 RPS12 RPS4Y2 RPL26L1 RPL5 RPL13A RPL8 RPL19 ATF4 RPS18 RPL10L RPS21 FAU RPL35 RPLP0 RPL11 RPL36A

Column: media-4.xlsx-C_GSEA_gene_sets-WP_AMINO_ACID_METABOLISM
Genes (91): MCCC1 CPS1 PC ACO2 HDC GOT2 FTCD FAH ACLY MMUT AUH ACSS1 PCK1 PYCR1 GLUD1 PNMT GPT2 AOC3 ASS1 PPM1L GCLM ARG2 ADH5 SDHA FH CS ADH1C ARG1 ADH4 PKM ACAA1 LDHA CTH EPRS1 GSR PDHA1 SDS SRM ADH7 TPH1 IARS1 GLUL HADH OTC BCAT1 ALDH18A1 BHMT OAT ALDH7A1 DDC HNMT TAT MDH2 SUCLG1 ALDH1A1 GLS WARS1 LARS2 P4HA2 MARS2 FARSB DBH OGDH ACADM VARS1 ODC1 GOT1 DLST PDK4 TH MDH1 ASNS RARS1 GSS HIBCH TDO2 CAD MAOA PDHX G6PC2 HMGCL EHHADH DLD MPST HMGCS2 SMS HIBADH TPO IDH1 CBS HAL
